Paper: PMC8751371
Gene lists read by software from the paper's tables and supplementary files (Rummagene). Names were converted to human gene symbols, whatever the organism studied; row order is not kept.

Column: 13073_2021_990_MOESM2_ESM.xlsx-Supp_Table_4-Hugo_Symbol
Caption: from the TCGA endometrial and UCS studies and was based on five aspects (Fig. **2**)  Additional file 2: Supplementary Tables 4, 6-8 (descriptions provided in the file)
Genes (28): ARHGAP35, ARID1A, ARID5B, BCL2L1, CCNE1, CDH4, CTNNB1, ERBB2, FBXW7, FGFR1, FGFR3, IGF1R, KAT6A, KRAS, MDM2, MYC, PIK3CA, PIK3R1, POLE, PPP2R1A, PTEN, RB1, RIT1, RPL22, SOX17, SPOP, TP53, ZBTB7B

Column: 13073_2021_990_MOESM2_ESM.xlsx-Supp_Table_6-Hugo_Symbol
Caption: from the TCGA endometrial and UCS studies and was based on five aspects (Fig. **2**)  Additional file 2: Supplementary Tables 4, 6-8 (descriptions provided in the file)
Genes (13): ARID1A, ATM, ATR, BARD1, BRCA1, BRCA2, CDK12, FANCI, FANCM, MRE11, NBN, PALB2, PTEN

Column: 13073_2021_990_MOESM2_ESM.xlsx-Supp_Table_7-Hugo_Symbol
Caption: from the TCGA endometrial and UCS studies and was based on five aspects (Fig. **2**)  Additional file 2: Supplementary Tables 4, 6-8 (descriptions provided in the file)
Genes (8): BRCA1, BRIP1, CHEK2, MRE11, NBN, PALB2, RAD51B, RAD51C
